Paper: PMC10206265
Gene lists read by software from the paper's tables and supplementary files (Rummagene). Names were converted to human gene symbols, whatever the organism studied; row order is not kept.

Column: Table1.xlsx-Sheet1-Gene_name
Caption: Click here for additional data file
Genes (89): BCL2L1, BNIP3, CACNA1D, CARNS1, CCND2, CDK9, CELA3B, COL12A1, COL15A1, COL6A3, COL6A5, COL6A6, CREB3L3, CTSB, DHX36, DNAJA1, DNAJC10, DOT1L, EIF2S1, EIF5A, EXOSC6, EXOSC7, FRAS1, FREM2, GADD45G, GAR1, HDAC4, HSD17B2, HSP90AA1, HSPA8, HYOU1, ITPR1, KDM6A, KIDINS220, LAMA2, LAMC1, LGMN, LSM7, MAGI1, MAP1LC3A, MEF2A, MOGS, MPHOSPH10, MYLK, NAGS, NLK, NOS1, NOS2, ODC1, PARN, PAX5, PAX7, PIK3R1, PIK3R4, PLAAT3, PML, PPP5C, PRKCD, PRMT1, PSMA2, PSMA4, PSMA5, PSMA6, PSMA8, PSMB2, PSMB5, PSMB6, PSMC3, PSMD1, PSMD12, PSMD2, PSMD3, PSMD6, PSMD7, PSMD8, PSME3, SEC24B, SHC1, SIL1, SKIC8, SRM, STUB1, SUGT1, TAB2, TRAM1L1, UTP6, WDR3, XRN1, ZEB1
